Gene lists read by software from the paper's tables and supplementary files (Rummagene). Names were converted to human gene symbols, whatever the organism studied; row order is not kept.

Genes (2454): SCGB3A2, KCNJ2, NID2, ADM, TRPV5, MAPK11, LARS1, COL19A1, FARS2, EIF2AK2, TUBA1A, SERPINB6, HTR6, SGSH, KBTBD7, H1-4, NOTCH2, SOD1, KBTBD11, CR1L, FBLN2, ADRB1, DKK2, EEF2, ALOX15B, H6PD, RXFP2, HCK, PTK7, CXCL1, NCR3, ADAM23, SCNN1D, SERPINB8, TUBB2B, ALDH3B1, FKRP, GLP1R, ILK, SLC1A3, AHR, CTSL, PKD2, DPP8, MAPK7, MCHR1, KLHL32, BCAM, TREM1, KLHL8, PTX3, S1PR3, CHRNB2, CD14, PTPRG, LYG1, GPNMB, CYP2E1, VIT, MMEL1, AGRN, CD302, TGFA, MBNL1, GPI, TNFAIP2, FLRT1, KCNA6, CSF3R, FCRL6, SLC5A6, GZMM, F2RL3, GPD2, GRIK4, CCR5, KLHL9, TMEM123, GNLY, IARS1, CTDSP1, PRNP, LEAP2, TNFRSF9, MAPK13, LPAR2, MAP3K13, SIRPA, PAK2, COL23A1, CD28, CXCR5, P2RX5, IL12RB2, TARS1, EPHA1, STK32C, SLC12A7, CTSH, CD1A, F7, KCNE1, CDK19, CORIN, FAS, CHI3L2, PRF1, PIK3CD, FCRL1, ANGPT1, KCNC3, CD8B, GPR146, PSEN2, IL1R2, ADAM28, PTK2, ITGA5, DEFA4, MME, SIK2, SNAP29, NECTIN1, OXTR, VPREB1, PARP2, TIMP2, ATG4C, ITGAV, PDE8B, OXSR1, ADGRE3, PLIN2, FGFR2, PCYOX1L, SLC40A1, PROZ, CPM, WNT11, BPHL, APOA2, SLC22A1, DNMT1, LILRA5, PPIH, PROS1, POGLUT1, FCGR2B, GPR65, CACNA1A, PLTP, FBLN5, WNT16, GYPB, PGF, CD200, EHMT2, FKBP2, SLCO4A1, XCL2, HRH4, DYRK1B, TEC, CNGA1, MAPT, TLR2, BMP2K, KLHL24, ALDH9A1, ACE, BIRC2, GPR35, NEGR1, PRKCA, LIG1, PXDNL, CR2, STK40, MPI, LIPN, TYMS, PSMA2, JAG1, PTPRF, BMP4, MAP3K3, AURKA, EPHX2, GFOD2, ACP1, EIF4E, WNT5B, AKT1, ESAM, HRH1, KIR2DL1, PRKCZ, MTAP, TRIB3, CCNA2, PTGDR2, RECQL, TESK1, CYP17A1, CELSR3, IL2RB, CHUK, EDAR, LPAR3, IFNL1, VWF, LYPD5, MAPK1, ADAMTS8, DAG1, RPS6KB2, PDE9A, ABL2, NKTR, MAP4K2, MGAM2, CRY2, IGF1R, CA14, CST7, CCNT1, TNFRSF19, TXNRD1, ITPR2, IGLL1, CPA3, P2RY6, AKR1C1, ACVRL1, ADGRE5, HLA-C, LAP3, LTB4R, PRKAB1, FKBP7, CCR2, ENG, DHFR, NR1H2, VCAM1, OMG, FAM3B, SCN4A, LRRC4, CNR2, SLCO5A1, SIGLEC12, CCRL2, FUCA1, GHRL, MATN2, MLKL, CPT1B, GPBAR1, BACE2, CD52, STAT5B, COL1A1, NAPSA, PTPN1, KLKB1, LEP, NGFR, APOL1, KLHL20, NPTX2, GABBR1, SLC24A1, SYK, JAML, ATP2C2, THNSL2, SNAP23, H3C4, BRAF, PIN1, PTGS1, DHRS3, CCL8, DUT, CDC42BPA, MAP3K11, ULK1, NECTIN3, CD109, NTN1, KLRD1, ATP1A4, KLHL17, KLHL27, YWHAG, UPK3A, PGGT1B, CBR1, LMCD1, KCNG2, CNDP1, SLC12A2, PRADC1, PSMB7, IL18BP, TUBB, PRPF4, TYK2, SIGLEC10, AGPAT2, PIM1, FCRL5, CDC42, CES4A, CLSTN1, PLK1, PPT1, CACNA1E, CCND2, ABCC3, CFD, CEL, MPL, MYDGF, GPR17, CSK, TSPEAR, ADM2, ATIC, PPME1, RTN4RL1, HNMT, IMPDH2, ADAM12, SMPDL3B, RYR1, PIK3R4, LAG3, TK2, GREM2, CISD1, JAK2, CD37, MAP3K4, TBXA2R, DHRS7, ACTN4, NEU1, HLA-DRA, WDR5, CKLF, CD47, RTN3, WNT7A, FCGR3A, IL1B, STIM2, SLC22A14, JAM2, PTK2B, KLK1, KCNJ15, IL4, TMED10, KLHL29, NAXE, GANC, PPOX, SFRP2, BTLA, GRM2, HCAR3, TMEM9B, PARM1, CDK3, FLT3, CD84, CA11, GZMA, TSG101, PDE6D, KLHL25, COL27A1, STK4, CYP27A1, SIDT2, LTF, SPP1, PDZD2, CD22, GAS6, SIRT1, INHBB, GCK, GSTO1, MCL1, PEPD, SLC5A2, COL6A3, ICOSLG, DAGLA, GUSB, BMPR2, CHRFAM7A, ITGA6, GLIPR1L1, ACP5, CD68, DHODH, KDM4A, RNASE2, KCNA3, KCNN3, SCN3A, ITGA4, ITGB1, IL7R, EREG, METAP2, TNNC1, NR1I2, COL11A2, S1PR2, LAIR2, GSS, VSIR, SGK1, TLK1, LOXL2, XCL1, CD83, CHI3L1, ADORA2A, SLC29A1, CYP2D6, TGM2, ICAM3, PCOLCE2, TSHR, GNRH1, NUP62, CD70, HLA-DPB1, PRLR, SIGLEC9, SSR1, CMKLR1, DBH, DPYD, MAPK8, NOG, CTSD, SARAF, CYTL1, RAB35, CASP6, NEK8, FCER1A, GYPC, ULK2, ATRAID, APH1B, NCOA3, MUC16, CDK9, DGCR6, BAMBI, S1PR1, SECTM1, GPR25, COL4A3, BCL2A1, KDM1B, FPR3, FCRL2, SLC18A1, NR1D1, KCNC4, PPIF, CTLA4, RNPEP, MAN1B1, NPC1, RHCE, AURKB, CD48, ENPP1, FGR, SLC27A4, LOXL3, NEK11, GP5, SLC47A1, PTGIR, PDK1, RLN1, CD207, EGF, CDK8, SPOCK2, MRGPRE, FCGRT, FKBP11, STAT1, RIOK3, SLC67A1, SRD5A3, CHIT1, TNFRSF13C, ADA2, TTK, ENTPD6, SERPINF2, CHST10, SFTPD, THBS2, COL8A2, HDAC4, SMN2, SLC9A3, CACNA1I, FFAR4, LTBR, PTPRN, ADAMTS10, ITGA3, COQ8A, PKD2L1, SLC22A4, CAMK1D, GAK, CCL2, TNFRSF10D, AZIN1, CSF2RB, PRKCH, SMC3, ORM1, GGPS1, GUCY1A1, SLC22A15, ALPL, MAP4K5, KCNJ11, KCNQ5, TCN2, ADAMTS4, ATP2B2, SRD5A1, SHISA2, TUBB2A, ABCC5, LAIR1, MLYCD, CA6, PPP3CA, HLA-DQA2, LTA, TFF3, CACNG8, KCNMA1, MINPP1, SMAD3, PLBD2, LIPH, ICAM1, ASGR1, TEK, CCNE1, SLC15A2, HIPK2, SLC5A9, ITGAE, TNFRSF25, APEX1, SERPINI1, ABHD12, TUBA1B, NRP1, QSOX2, RPS6KA2, RYR2, WNT3, TF, AKR1C3, LTBP3, IFI30, CDC25A, UGT8, CD86, CPXM1, DHRS13, ATP2A2, ABCB4, PTP4A2, CAPNS1, ABCA13, SYT15, P2RY13, NUP210, GPC2, HTT, RAF1, ASIC1, ENGASE, IL27, ECM1, PSMB5, RET, P2RX7, RNASET2, ABCA2, PRCP, IFNAR2, NR3C1, FGF9, GP1BA, AKT2, GPR3, TNFRSF14, PPM1B, GDF9, CSNK2A1, BMP1, VRK2, AGER, MR1, CASP1, CXCL8, GALC, SLC12A9, GSTM5, PSMA7, UTS2, DPEP2, CNR1, PLA2G4B, GPR15, GPR42, LIPE, JAK3, TIMP3, HSP90B1, GNAS, STK32B, TNKS2, CYP2J2, DST, REV3L, HSD3B7, SEMA4D, MDM2, VAMP1, CDH2, ABAT, UTS2B, TRAP1, HSD17B14, KIF11, HIPK1, ABCG2, GZMK, POLB, AURKC, ITGA7, SPEG, GPX3, FNTB, SMPDL3A, CLCF1, ADRA2A, IL34, MSR1, ACRBP, CAPN1, PRSS3, LAD1, ADH5, TSSK4, CST3, PPARG, PSEN1, PRRT3, VKORC1L1, RAD51, GABRD, CAPZA1, TRPC3, GYPE, ACVR1B, DAPK2, NEK7, CYP2R1, COL13A1, PPARD, GPR55, PLBD1, SIK3, ADORA2B, CCN3, ATG4B, RASGRP3, HTR3B, PTGS2, ALCAM, FGFBP2, BRD2, TGFB2, ADGRL1, STK38, KBTBD2, HPSE, ECE1, RTN4, UBE2N, VASH1, CD6, PDGFB, KLRK1, GSTK1, SCARB1, FPR1, PRP4K, TWSG1, SCP2, SLC5A3, LINGO2, KLHL7, SLC29A3, SIRT3, NUAK1, STK17B, MAP3K20, CD300C, PPIE, MGLL, PODN, NUCB1, LRRN3, FCN1, FPGS, NCEH1, CNGA4, PTGFRN, ESRRA, PTPN2, RCE1, SLC7A8, KISS1R, GPR20, TGFB3, GYPA, PIP4K2C, CD40, BICD1, PPID, SLC28A3, TPCN2, PKN1, GSTCD, HSPB1, HCN3, IL11RA, KEAP1, ALDH3A2, PLEK, CD300A, COL6A2, RPS6KL1, KYNU, PPIL2, EFEMP2, TXNRD3, PHKG1, MCOLN3, TRPM6, ATP1B2, ITGB5, CACNA2D2, PF4V1, FBN2, ABCA7, MGST1, BMP6, TLR9, PDE7B, MCOLN2, SLC6A9, LILRA4, SPX, IGF2, AGRP, TNFSF12, UMPS, TNFRSF10B, ITGA10, PKD2L2, STX1A, PPIL6, CD82, NCR1, XYLT1, SCN5A, ACVR2A, ITLN1, ATP2C1, IFIT1, HLA-G, CSNK1D, KLHL28, TUBA4A, HEBP1, ITGA1, BACE1, GAA, TPBG, SFRP1, CHRNA2, OLFML2A, C6orf120, SLC1A7, UGT2B28, PDIA3, CCR7, GPX4, ADAMTS13, CAPZA2, VSIG2, CCL28, CYP1B1, CASP2, ORM2, MASP2, COL9A2, ST14, CDK15, EMID1, MLX, THSD1, LGR6, ABHD16A, CACNB4, BIRC5, IVNS1ABP, PRKCQ, PLAU, P2RY12, KLHL35, SIGLEC11, IGFBP7, ACVR1, ATP2B4, CSNK1E, KCNK13, WNK1, VEGFB, ATP1B1, TNF, KLK14, CPT2, ALDH7A1, FGL2, VSTM1, APOBEC3G, GBA1, S1PR4, DHRS1, IL1RAP, SEMG1, NISCH, KCNH2, PROK2, KLHL6, NPPA, LATS2, CD38, LY86, MFNG, NELL2, CATSPER1, KDM4C, PDGFD, DAGLB, BGLAP, GDF15, SLC6A16, IL33R, GRIN3B, CCR1, CHSY1, MAP2K5, SLC12A3, FBLN7, TNFSF10, PPAT, SOAT1, KLF5, CYP4F22, S1PR5, MAP3K1, PTK6, P4HA1, S100B, LAMP3, DDR1, RXRA, IL17D, NECTIN2, TIE1, SLPI, IL2RA, OLFM4, SIAE, PF4, CXCL9, PSMB10, SCN8A, MUC4, PLA2G7, STK36, NR3C2, HLCS, ERAP1, ATM, RARA, PLAT, EPDR1, JAK1, ADGRG1, QPCT, MMP19, GZMH, SULT2B1, CHST11, RORA, BRD3, SPHK1, CRELD2, COQ8B, PRR29, TPCN1, SELENOS, PLAUR, NCOR2, GZMB, PRKCSH, BAD, NRXN1, IGFBP3, CASP9, VIPR2, CYB5R3, PIK3CG, NFKB1, AXIN2, SLCO4C1, PON2, HSPH1, POLE, STK39, CYP4F12, IGFBP2, B2M, ACP6, MGP, GSTM4, PIGF, CYP21A2, NOS3, CBLN3, ACKR1, ATF1, CDKL3, NRG1, ITM2B, CPQ, ERBB2, ANXA2, PIGK, GLB1, PLXNB1, PROCR, ALOX5, ADHFE1, ACKR3, SLAMF1, TLR1, MAPK6, IL6R, GFM2, IL10, IL10RB, KLHL22, AEBP1, ENTPD1, TPP1, MMP25, DNPEP, ULK3, CALM3, PTPRB, RPN2, PRSS53, PTPRS, RYK, ROR1, OCLN, HLA-DRB5, DPP4, CYP4F3, CSNK1A1L, MAP3K14, ITGB3, RB1, CACNG6, EPHB1, CACNA2D3, THRB, EPHB6, KAT2B, PIK3R1, CDK20, MAP2K1, CLEC10A, PTH2R, TGM1, HAPLN3, DUSP3, NOTCH1, H1-0, CFH, EGLN3, STK17A, FCGR3B, PRKD3, GABRR2, PIK3CB, NEK1, PIK3C2B, CAMK4, VRK1, ENC1, SLC22A31, NMB, GH1, H3-3B, PHKG2, TXN, ABCB1, BOLA1, TAOK3, SLC3A2, MAP3K21, GFPT1, IFITM1, ADAMTS2, SENP7, GALK1, FST, GRIN2D, CSNK1G3, MMP1, PCSK5, DPP9, IL32, PDGFA, TBXAS1, PREP, TNK2, AKR1C2, KIR2DL4, SPINK2, EGFL8, IL23A, CD1D, CEACAM3, STK35, EVI2B, SULT1A1, TPSAB1, PARP3, TSPO, COL4A1, PLAA, CD33, GPX2, PNP, FLT3LG, IGFALS, CRTAM, CPAMD8, CAD, BST2, COCH, CPT1A, PSMB8, PIK3C3, LAMA2, FURIN, CXCL16, OVGP1, PI16, CES1, LPAR6, RIPK4, NCAM1, FGFR4, MAP3K10, ACLY, UBA6, CDKL1, NR2C2, LTA4H, TGM3, HSP90AA1, LILRA2, SELPLG, TUBB4A, DEAF1, SFRP5, KCNA2, GPX1, TNFSF13, FGFBP3, SLC5A10, DLD, LGALS3BP, GPR75, FN1, CNTNAP3, STAT5A, SLC27A1, CYP2S1, STK24, PDCD1LG2, LILRA6, CD34, ANGPTL6, LRG1, TRPC6, NAAA, SLC6A20, TTBK2, ZAP70, SMPD2, PDE5A, CNP, ABCC1, LCAT, CDCP1, P2RY2, MANF, TNFRSF13B, GPA33, TYMP, IL18, PIK3CA, GPR27, BMP8A, MAP3K8, CCR8, CD44, NTSR1, WDR1, PIP5K1C, H1-2, CXCL5, L3MBTL1, C4BPB, RPS6KA4, RPS6KA5, MAP3K6, SLC19A1, SIGLEC7, DERL1, RPN1, C4B, NAGLU, VAMP8, TGFBR1, NIM1K, EIF2AK4, HMOX1, CDC42BPB, CD164, AGGF1, ST3GAL3, FCER2, CD300LF, KLRC2, GPR171, CTSW, LGALS1, MAP2K4, CD177, PDE8A, TXNDC12, TPMT, CA2, TPSD1, NOTCH4, ACKR2, TESK2, ITGAL, CCR3, CDK2, CILK1, IL15RA, OAS1, MYO3B, HPX, EPHX1, PSMB2, GPLD1, ANXA1, PDE4D, COL10A1, AMD1, EMILIN2, IMPA1, CHL1, STK25, DNAJB11, SCNN1A, MAP3K9, LMTK2, HDAC7, F12, IL7, KLHL2, COL9A3, ITGB2, MARK3, GRK4, SIRPG, PDE1B, ITGA9, PLA2G4A, F10, GPX7, HPGDS, CD63, XCR1, HSP90AB1, FSTL4, CDC25B, GRIK1, MGMT, CXCR1, SCGB3A1, LY96, ARSA, CD36, PRSS36, C1QC, ALDH1B1, PDE3B, UHMK1, PSMB1, RNASE3, EPHA4, CD59, DCK, PMP22, PSPN, PSMB6, CD93, NR6A1, CD5, EDEM2, HSPA1B, PGD, TLR4, TAPBPL, HSD17B1, UGT2B17, HCAR1, ADAMTS1, NUCB2, MAPKAPK2, F2R, HAGH, PRMT3, TNFRSF1A, NCSTN, PEAK1, MAPK9, PARP4, IL12A, F5, FKTN, CHID1, BMPR1A, VEGFA, ME1, TLR5, HDAC10, SEMA6B, ADAMTSL4, ITGB7, SMPD1, SNRK, PLD1, SERPINC1, SLC11A2, LPL, MIF, BRPF3, GPR84, SBK1, OVCH1, ADA, TEX14, INSR, LCN2, MVD, HTRA3, EIF4A1, MMRN2, STK11, LDHA, C5, MAPK3, CHRNB1, CD69, SERPINB9, TG, TNFSF4, TM4SF1, GPR83, STAT6, EFNA1, SLCO3A1, CD151, SRC, KCNK17, PSMB4, CASP7, HEXA, LEPR, SCGB1C1, CTSE, TM2D1, MAP4K1, NQO2, GNS, GALNS, ATP2A1, FPR2, CCNH, H3-3A, CYP51A1, CLCN1, LACTB, NTNG1, TUBB1, USP7, IL24, AMY2B, MAP4K4, RANBP2, LY9, ACVR1C, CEACAM6, GUCY2C, OXER1, CTSZ, GRIN3A, DNASE1L3, CRTAP, GPR68, PIK3IP1, KLRC1, VIM, AOAH, AHCY, ODC1, CCR6, DAPK3, P2RX6, COL15A1, BRSK1, CTSS, APAF1, LILRB4, MST1, CYP24A1, REG4, MUC1, CYP4F2, IL10RA, PTGER4, TULP2, IKBKB, SPINT1, CLK4, DHRS7B, BCR, TRPM2, GRIK3, DSTYK, UBA2, TAB1, ITGAM, TNFRSF21, GPR135, AMH, CD101, VCAN, HDAC11, SOAT2, RELT, ITGAX, GAN, ADGRE2, ESR1, GLUL, C1QB, PTAFR, PVR, BCL2L2, S100A9, KHK, ERP29, SLC6A19, LIPC, PGLYRP2, SERPINE1, RRM2B, CXCR2, EDN3, DRD4, PCYOX1, ROR2, LPAR1, HPD, MAST3, TLR10, HBEGF, ALB, SLC5A11, SERPINB2, LSS, SENP6, FAM20C, LGR4, CAMKK2, SRM, TNFSF8, SFTPB, SPINT2, CAMK2D, MFGE8, RNASEH1, SMO, PZP, ALOX5AP, HIF1A, PTGDS, IL12RB1, SORD, LRRK2, TRPV1, CDK5R1, TRPV2, STK38L, LEFTY1, MTOR, TACR2, TRPM4, GFER, PTGDR, JUN, NEK10, IL4I1, ATP7B, SLC2A4, QSOX1, LY75, MYLK, HTR3A, CDA, RSPO4, CLCN2, C2, CACNA2D4, CCDC3, KCNK7, CCND1, CA8, SRGN, MKNK1, CSNK2A2, FKBP4, ALDH1A1, BRCA1, NR1D2, GPR153, CGREF1, KLHL30, GPR19, UCHL3, NEK3, PRKD1, GGH, TNK1, SLC6A13, ABCC4, ADAM10, CD160, SCN2B, ACACB, CAMK1, CD247, DNASE1, CTRC, SLC7A5, MMP11, DNMT3B, SLC12A4, HSD17B7, CSF1, CD226, RGS12, PTP4A1, KCNQ4, LTBP4, PPIA, DAPK1, EXTL2, CELSR2, TKT, MITF, COL4A2, SPOCK1, CAT, PIGT, NFKBIA, ADAMTS5, LTBP2, CTSC, CES2, KCNK6, CREG1, SLC22A3, MERTK, FFAR2, CD3G, MAK, ACP3, KLHL33, CHEK2, CTSB, GNPTG, OPN3, MS4A1, SCG5, GPM6A, HABP4, S100A12, GRK5, WEE1, DPP7, CATSPER2, KLHL12, MARK2, TPO, GPR141, NDFIP1, TXK, ITIH4, IL4R, EPOR, TOR2A, CXCR6, ANG, MAG, ACP2, FCRLA, STK33, VIPR1, IGF2R, CCN2, CCND3, APOD, GDF11, PXDN, THBD, GALNT2, CTSF, FCRL3, GMNN, FXYD2, HCAR2, CBLIF, PLOD1, MMP24, SLC12A1, SLC2A1, CXCR4, SLC22A5, ANPEP, PRG4, EDN1, CCNE2, CD3D, LRP8, PKN3, LILRB1, FNDC5, ABCC10, TRPC1, TFPI, COXFA4, ALDH2, MMRN1, TUBB6, PDE7A, GPR162, PAK1, FASN, LAMB3, IL21R, SLAMF8, CELSR1, GUCY2D, TNFRSF1B, LAMC3, ECRG4, KDM1A, MAPKAPK3, CD8A, CACNA1D, NRBP1, OPN1SW, STK10, CHST2, SLAMF6, CHST12, TMED1, FAT4, ABCA1, C4A, EPHB2, TRPM7, CTBS, SEMA3C, PAK4, NEK6, SLC18A2, ADAM9, KLHL5, CARM1, IGFBP6, HYAL3, SCPEP1, CSNK1G2, SERPINB1, HMGB1, MAP3K12, LYZ, TLR3, PAM, IGSF8, IRAK4, STK3, RAMP1, LAMA5, DYRK4, CD274, CTNNB1, LDLR, FGFR1, KCNS1, PDE6G, CD58, EGLN2, RARB, IL20RB, CDH1, HRAS, CETP, CHADL, CHRNE, BIRC3, NOD1, AKT3, COL7A1, FCAR, BTN3A3, LDHB, MARK4, NETO2, TNFAIP6, PLXNC1, SLC6A6, CX3CR1, PLK2, MYLK4, DHFR2, NUAK2, COLQ, KCNB1, MGAT4A, SUMF1, ERP44, PCOLCE, VAMP2, PYGL, LRRN1, TTL, KCNT1, SUCNR1, TNIK, SCD5, ANTXR2, SIRT2, CD2, PPIG, CYSLTR2, GART, MAP3K5, MAN2B1, LIMK2, ST3GAL2, CRISPLD2, P2RX4, GGCX, LCN8, SPACA3, UGGT1, CD320, CDK7, PDCD1, CD1C, PDE4A, ABCG1, PSMA6, COL6A1, DNMT3A, PPIL1, IFNGR2, ERO1A, HLA-DOB, CHST13, BRSK2, MPZ, OPRL1, WFIKKN1, GANAB, CDK17, PRKCB, RAMP3, NAT1, MAPKAPK5, EPHB3, CHGB, C1QA, PMEL, FKBP1A, FOLR2, ANKK1, CD46, TAFA1, KDSR, COL24A1, LRPAP1, TK1, APOM, CDC42BPG, TNFSF14, PRKG2, CSF1R, FOS, LTB, PSENEN, WNT10B, DRAXIN, TNFRSF10A, PPP1CA, HSD17B3, SLC4A1, GSTZ1, CHEK1, ALDH5A1, TFRC, F2RL1, SERPING1, METRN, UQCC3, CD200R1, DPEP3, IL18R1, DHRS4, PDE6C, FER, RLN2, PLA2G2C, IRAK3, SCD, UPP1, AKR1A1, HP, CD4, TNFRSF18, ENPP2, CHRNA10, DMKN, MPO, PPP5C, SPARC, STYK1, KLHL26, ABCA3, SEMA4B, PDIA6, YES1, ABL1, TUBA1C, TRIO, LGMN, TRPV3, COMT, CDH13, GGT1, DLK1, KIR3DL1, CYP2U1, OLFML2B, EIF2AK1, IL16, FAM20A, OGA, FZD3, GSN, KCNH3, PRKD2, FLT4, ALDH1A2, IRAK2, FAAH, POMC, GIPR, CD180, CLEC3B, NID1, MOK, FGF2, CASP3, CRB2, MUC6, AGA, IMPA2, KALRN, DMPK, NAMPT, GPR132, ATP2A3, SFN, GPR85, MARS1, POR, ELANE, TNKS, C5AR1, PASK, AMPD3, TAF1A, PGLYRP1, TP53, MAP2K3, BCAT1, KSR1, DCLK2, STKLD1, MAP2K2, NR1H3, LRP1, GFM1, CALM2, SLC29A2, LMTK1, TNXB, IFNAR1, STAT3, COL5A1, COL17A1, HDAC3, MELTF, RTN4R, COL26A1, LNPEP, KCNJ12, MADCAM1, PTGFR, MSLN, MMP15, ADAM8, PPIB, MAST2, FKBP9, HLA-DPA1, PTPN7, ALDH4A1, RORC, NR2C1, NQO1, LRRC4B, IFNG, SLK, CSNK1G1, KMO, KCNN4, GGT7, DHRS9, P2RY14, CYP26B1, NT5E, SLC9A1, CACNA1C, ALOX12, CD96, TGFBR3, TTN, IDE, TRPV6, CRHR2, FDPS, IL18RAP, PSMG3, RARG, PTPRA, DYRK2, LILRA1, TNFRSF17, ITPR3, CLCN3, IL6ST, HIPK3, SAMD1, ULBP2, TCN1, BTD, PIK3C2A, SERPINE2, GDF7, PRB3, GRN, PRR4, CALCRL, CCNA1, ERCC5, KLHL18, SQLE, NR2F6, TEX101, CCNB1, F11R, GPR18, CYP4V2, FASLG, KL, ADK, GSTM2, MPZL3, ABCC6, CDK12, CD55, IL31RA, UGT2B11, EFTUD2, ROCK1, ULK4, TECTA, C3, GPR161, QDPR, NLGN2, SLC12A6, GRK3, PSMB11, EIF2AK3, SIGLEC6, PSMB9, PRKAA1, LYN, CLU, TPH1, CD79B, HTRA1, LAMB2, CRISP2, GPR183, SDC2, PDE6B, ST6GAL1, ITPR1, HSD17B11, SCN9A, PDCD4, BST1, RNASE1, CTSG, RPS6KB1, P3H1, RIPK1, GSR, PRSS33, H4C8, HSPA5, CTSK, PTPN11, RRM1, ADAM17, FMO4, IL17RA, SLC2A5, TNFRSF4, LGALS8, RIPK2, PTPN12, CCR10, ST3GAL1, CRISP3, S100A13, SLC7A7, LOX, RIOK1, CD53, ROCK2, NAALAD2, GSTO2, VCL, ENPP5, TXNRD2, PTPN22, DEFA3, TUBD1, IL17RC, UCHL1, CDC7, HPGD, CDK6, SNCA, ITGA2, CD209, PRSS22, KBTBD8, FUCA2, PTGER2, NMT1, LGALS9, CYP4B1, GALNT1, CD9, COL5A2, CCR9, PLA2G12A, MANBA, ICAM2, HDAC1, MGST2, LAMC1, CXCL6, TAC3, P2RX1, GLO1, SIK1, GAPDH, TRPV4, ELOVL6, GGT5, CPA5, PROC, VDR, CDKN1A, RETN, KLHL36, CCR4, PPIL3, CXCL10, SLC16A1, PSAP, H4C16, CYP2C8, ALDH16A1, NR4A2, MMP9, CD7, BCL2, ADGRG3, CILP, MGST3, DDO, DHCR7, AKR1B1, CD244, RNLS, TNFRSF10C, GRK6, BTNL8, ST3GAL4, EMC10, AZIN2, IMPG2, FSTL1, IL1R1, ALOX15, CDK4, FCGR1A, THBS1, FKBP15, ALDH8A1, DCPS, ENPP3, SELENOP, ACVR2B, LMAN1, CYB5D2, HKDC1, DYRK1A, USP47, NEK4, CRIM1, FLT1, SPON2, TGFBR2, FOLR3, ADAMDEC1, HLA-DRB1, ADAMTS17, TDP1, PAOX, CA13, SF3B3, PARP1, TUBG2, DHRS4L2, PLSCR3, ITK, CD3E, FBP1, BTN3A2, GALE, CD1E, THBS3, EGLN1, PLA2G15, ITIH3, DDOST, IK, SLC41A2, CHST8, IL6, DOT1L, MMP17, NAGA, CD300LB, PIM3, PTPN13, VN1R1, SLC6A12, FES, TNFRSF11A, PCSK7, MGAM, COL18A1, HLA-A, JAM3, IGSF11, KLHL3, F13A1, CA4, IMPDH1, CBR3, ABCB8, LRRC17, TUBE1, IL17RB, WNT10A, SMG1, CDK14, IGLL5, NOS2, UTP11, HSPG2, PLA2G6, RNASE6, XBP1, BSG, LRRK1, CD27, PINK1, MAP3K2, ATP1B3, LMNA, EP300, SERPINA1, HLA-B, MCOLN1, IL15, VCP, CELA1, IL17RE, CYP46A1, SDC4, TOP1MT, GP9, TUB, AOC1, DHRS12, FDFT1, KCNK5, BMP2, ACTN1, PRKCE, BMP8B, PTGES, GPER1, AQP1, EHMT1, MAST4, ABI3BP, IL40, MINK1, GBA2, LILRB2, PDE2A, TMIGD2, PPWD1, KARS1, EBPL, CASP8, IGFBP4, PLK3, CD164L2, BOLA3, PRTN3, KRT18, SIRPB1, KIR2DS4, CTSA, ADRB2, PPARA, UGCG, NEK9, SRPK1, CR1, TMIGD3, CD1B, LMTK3, B4GALT1, EPHB4, ESM1, IDO1, SULT1A2, COPA, PLD2, MMP14, APP, FAM3C, P4HTM, VMO1, SIGMAR1, CYP11A1, ASIC3, PTPRJ, RPS6KA1, SLAMF7, PDF, LIPM, EIF4H, ADAMTS6, TBK1, ERBB3, DGAT1, DKK3, PDE6H, BCL2L1, FSTL3, THRA, TAC4, FGFRL1, MFAP1, LIMK1, ENHO, TSSK6, PLSCR1, PLGLB1, PHOSPHO1, CDK11B, ADORA1, CALU, GSK3B, TNFRSF8, ENDOU, TGFBI, PNMT, OBSCN, KLHL21, NODAL, FFAR3, PRKCI, FCGR2A, HILPDA, PLCG2, ICMT, CDK18, TAS1R3, PIP5K1A, MAPK14, GSTM1, ATRN, ISG15, BPNT1, MASTL, BTN3A1, APOBEC3A, TUFT1, CD72, EFL1, SAE1, SULT1B1, SELP, IFNGR1, SERPINB10, TLR6, TNFSF13B, WNK2, ITGAD, LIPA, KCNG1, ANGPT2, CD300E, FYN, NLRP3, TMED9, MATK, RELA, HNRNPA1, CD300LD, PDGFC, KIR3DL2, RBBP9, ARNT, FKBP1B, ABCC2, HGF, ERN1, ARSG, CALM1, GRK7, RIOK2, CDK13, NOD2, EPAS1, DCT, ALDH6A1, AXL, CLEC11A, C1RL, FBN1, PCSK6, CDK10, PRKG1, S100A8, PSMA4, PLGLB2, CSNK1A1, EFNA5, KCNH8, PI3, SEMA3A, CD81, C1QTNF6, ZP3, SERPINF1, SLC22A17, APH1A, CDK11A, CAMK2G, PRKCD, SLC39A6, YARS1, GPR160, SELL, GSTA4, CAMKK1, HDGF, SLC44A1, TULP3, HMGCR, P2RY1, GSTP1, AIMP1, POLD1, ERBIN, BLK, ATR, MKNK2, CACNA1H, GPC1, KLRB1, IL1RN, CAPN2, NR1I3, HFE, SV2A, LGALS3, KCNQ1, C4BPA, OLR1, MAP3K7, SDR42E1, FGF17, BLM, PTPRC, SGK3, FMO5, THBS4, CCL25, SRPK2, GCLC, PDE4B, VKORC1, SLC22A16, KIR2DL3, RIPK3, TOP2B, RHD, NMUR1, MC1R, COL5A3, HS3ST1, LTB4R2, KCNJ10, EPHA10, BPI, LPAR5, NENF, HTRA4, METAP1, CACNB2, MBTPS1, LILRB5, FNTA, GSTM3, ESR2, ICOS, INSL3, CACNB3, OLFML1, ITIH2
Column: 12967_2024_4994_MOESM2_ESM.xlsx-Table_S5-Unnamed_2

Genes (1075): HHIP, EDIL3, CEACAM8, LAG3, PCSK1, FGG, MINPP1, EBI3, LRRC4C, ENGASE, CD68, DLK1, PDGFD, PLA2R1, PCSK9, LEPR, IDUA, SPINK5, VAV1, RFESD, IL5RA, SERPINA11, SOD3, PPIE, FAP, PEAR1, SELP, CRLF1, TPSAB1, CELA2A, TNFSF13B, NOTCH1, CKM, IDO1, CD274, AMY1A, OMG, CES1, ASPH, ASGR1, NAXE, GLRX2, PTPRJ, IL18RAP, FUT3, PTK7, IL36R, TFF2, EPHA10, CILP2, COCH, TNFAIP6, TPST1, OBP2B, ENPP5, SNCA, CTRB1, SAA1, UGT1A1, CSGALNACT2, CFHR4, CXCL11, FOLH1, UBE2N, AKR7A2, CCL17, CRISP2, LILRA5, AZGP1, LILRA6, HYAL1, IL23R, PGLYRP2, PIGR, KLK8, WFDC1, SCGB3A1, XCL1, ROR2, CPXM1, LPO, CXCL16, SERPIND1, AKR1C1, VSIR, INHBA, PGLYRP3, RNASE6, GAS6, TNC, ANG, ERAP2, POFUT1, CA11, HSP90B1, ICAM1, DCBLD2, MET, ELANE, ATRN, OSCAR, UBASH3B, BCAN, LMAN2L, SLITRK3, PEBP1, PLXNA1, NEGR1, BTN3A1, NTN4, H6PD, ERAP1, DLL1, INHBB, RECQL, PLAUR, IGSF8, MMP10, AP1G2, FER, APOL1, HDGF, TEPSIN, A1BG, NCAN, THSD1, CALCB, ITIH4, DMKN, GSTA1, PRKCA, MMP9, CTSC, CHST4, PDCD5, BCHE, RAB6B, MANSC4, ADK, ANGPTL4, TNFRSF6B, CBR1, DSCAM, PLCG2, POFUT3, CHL1, TNFSF8, LYN, PGLYRP1, DYNLL2, RET, GLCE, SEMA3E, GP1BA, CTSS, IGDCC4, ECH1, DKK2, APLP1, RSPO1, CCNH, NTM, EPHB1, ADAM12, BPIFB1, CTSD, SEMA4C, HLA-DQA2, FUT5, B4GALT1, FCER2, GNMT, LGMN, MAPKAPK2, FUT8, ENDOU, ALCAM, ICAM5, CXCL10, GP5, IFNAR1, HSPA1A, NCAM2, NCAM1, A2ML1, CPNE1, LGALS9, IL12RB1, MMP8, CEL, LEFTY2, SERPINA10, TREM1, UXS1, CAPG, WFDC2, LRP8, CLEC12A, GNRH2, DLL4, VWC2, EDAR, RSPO3, NAGPA, HPGDS, FKBP4, COL15A1, TLR1, DUT, EPHA4, RNPEP, LILRA2, DKK1, PDGFRA, APCS, NPTX1, CPZ, PROK2, TREML2, DNAJC30, IMPA1, MAPK3, CRISPLD2, CD14, FAS, HP, QSOX1, RNASET2, ESD, CD33, CXCL1, CHIT1, BTN3A3, CHST11, NEO1, MMP1, HSPG2, AMBP, IL1RAP, ALDH3A1, FGFR1, CCL5, BPHL, CHGA, NQO1, NAAA, PRSS57, SIRPB1, ADAM22, PPIH, MATN2, SPON1, C1QTNF5, CD4, PDIA3, GPNMB, EGFLAM, MTHFS, PKDCC, SMOC1, ANXA1, CD300A, ATP1B2, CXCL12, SPOCK2, SYK, PRDX6, GRN, TXNDC15, NQO2, IL11RA, CCL15, GKN2, JAM3, YWHAG, APOH, PPT1, FETUB, FGF2, MAN1A2, CD7, ERO1B, PTN, FABP4, CXCL9, CRELD1, APOBEC3G, UROS, SPINK4, SELL, UNC5D, AMY2B, RARRES1, CCL3L1, TAPBPL, SLAMF1, GGH, CD5L, EFEMP1, KLK7, CROT, IL22RA2, TEK, RELT, CA6, CCL4, GALP, AFP, SIGLEC12, F11, PRTN3, CRIPTO, COLEC10, PPIC, IL17RA, NPW, BPIFA2, NLGN2, BMP1, CFHR1, AMY2A, EGFR, APOB, HAVCR2, JAG1, PPIA, EMILIN3, PTGDS, TAFA5, ANGPT1, TNFRSF10B, PZP, KLRB1, PLG, CALCOCO2, OGN, B4GALT2, INHBC, CFH, IGFBP3, SHBG, LANCL1, PROS1, ACP5, CD8A, PRSS1, LILRA3, WFIKKN1, TIE1, FAM3B, REG3A, SHMT1, CA8, GSTM3, LPA, PRSS27, PDCD1LG2, TARS1, CCL23, CLN5, CD177, TAC1, PCOLCE, CDON, TNFRSF1A, GNPTG, IL15RA, TIMP4, HDAC2, ADH7, ST3GAL6, BPI, NID2, SULT1A3, CD300C, LRP11, GDI2, ITIH2, PRCP, FCRL6, ESAM, PCDH9, PF4, ENTPD1, ALPG, VCAM1, PMEL, PRXL2A, GSTO1, ISLR2, KLK10, ECM1, CHST9, GREM2, CCL25, LGALS3, HTN3, CDNF, NCR3, CCL16, ADAMTSL1, RMDN1, CYTL1, FYN, ADM, DKK3, CXCL6, DNER, FLT4, FBLN5, CD109, RNASE2, ERLEC1, CNTFR, APOA1, ITIH5, PSG4, WIF1, EGF, LIPN, CLMP, TYMP, C5, IL16, CAMK2D, EPHB6, PIANP, NRP2, F5, REG3G, TMEM106B, HTRA1, OLFM1, ADH6, SCARF1, POSTN, CST5, ITGA2, GDF15, CD58, ANTXR2, GALK1, PTHLH, NOG, IL1R2, ITLN1, SLAMF6, AKR1A1, ENPP7, KL, PTPRU, MASP1, SERPINF1, BPNT2, ENG, IFNLR1, NUDT9, LECT2, COLEC12, MAPK9, CCL7, QPCT, MMP7, FSTL1, CFHR5, VIT, FN1, SFRP1, TREML1, TMEM132C, KLK11, UGT1A6, NMRAL1, PLXNB2, CST7, TYRO3, AKR1B1, CSF2RB, ADAM19, CFI, MANSC1, SPINK1, FCRL3, SFTPD, CD248, LILRA4, NPNT, TFF1, DCN, CNTN2, NBL1, POGLUT1, HBEGF, NOTCH3, QSOX2, CNP, CCL4L1, PENK, MSMB, FCGR2B, CRTAC1, GPX1, SPINK2, SERPINE2, CBR3, RGMB, TMEM132D, CHST12, FABP1, LILRB5, PSMB1, CLEC11A, SIRPG, SPOCK3, MSR1, NPPB, CYB5D2, GFRA1, PTGR1, CX3CL1, C1QL1, COL6A1, TNFRSF21, CPB2, PSAPL1, BOLA1, LMNB1, TNFRSF17, SWAP70, SCG3, ASPN, CPB1, ACP1, PCYOX1, GZMA, QPCTL, TNXB, GZMM, LIFR, PSG3, CLEC1B, SERPINA4, SLAMF7, SERPINB13, TINAGL1, CPA4, GSTP1, IL12RB2, ENTPD5, SERPINA3, C1QTNF9, HAGH, MMP2, PCOLCE2, NTNG1, LRPAP1, FKBP1B, ANGPT2, CPQ, SERPINF2, CD244, ACVRL1, KIR2DL3, SMPD1, TFPI2, HSPB1, KLK15, CLEC3B, DEFB1, RARRES2, PPME1, LUM, REG1A, MRC2, PGM1, ROR1, DNAJB11, LTBP4, CAT, IL17B, GRAMD1C, GALNT16, SPINT3, GSTZ1, CACNA2D3, CPN2, TLR3, FOLR2, C1S, OMD, FCN3, C2, HSPH1, SPARC, FMOD, SIGLEC5, COL2A1, RETN, SPINT1, ACE, FCN2, GFRAL, CST3, MGP, ADGRE2, EDDM3A, MUC16, WFDC5, HBZ, NFASC, NECTIN2, RPN1, HDHD2, RNASE1, POR, GPX7, APOA5, HPX, BMP10, FGFBP1, APMAP, SIRPA, LRIG3, PTGFRN, SIGLEC6, EVA1C, PNLIPRP2, CXCL2, SMOC2, SPON2, IL2RA, LYVE1, FAH, PLEKHA7, EFNA4, CLEC4C, VIM, MAP2K1, UCMA, DPEP2, REN, CSF1, BST1, SEMA5A, TREM2, S100A12, ENPEP, TGFBR3, TMEM132A, OAF, PSMB4, SEMA3C, PRSS8, SVEP1, MFAP4, DSG2, COL6A2, CST6, LAP3, TFPI, SORD, NCR1, FGL1, ANGPTL3, PGD, MDK, LSAMP, MAN2B2, IL18, ADH4, PPA1, COL18A1, PDGFRL, ADAMTS13, LAMC2, KIAA2013, ACAN, PCSK7, CAPN2, PRKCSH, PLA2G7, KIRREL2, PPIL1, BCAM, TWSG1, MCAM, CD48, CRP, REG4, MMP12, SELPLG, GPC1, MAN1C1, TNFRSF19, CLSTN1, IGFBP5, IL1R1, CNTN4, CRYZ, HGFAC, ERBB3, NT5C, FCGR3B, RGMA, MST1, MXRA7, F2, NTN1, RIPK2, CFD, CREG1, LRRC15, F13B, PI3, ACP3, CCDC126, KIAA1549L, MGAT4B, PATE4, TIMP2, HIBCH, UNC5C, INPP5B, DEFB104A, RNASE3, RRM2B, LGR5, DSC2, LINGO1, TPST2, CD163, ALPP, PLTP, HEBP1, GP6, TF, COL10A1, PLA2G2A, SPARCL1, CFHR2, CHI3L2, HSD17B14, APOM, SFRP4, IL6R, FKBP2, AGER, PAK4, DCLK1, TLL1, METTL24, CCN4, ACHE, NPTXR, CTSZ, SERPING1, GUCA2B, KIR2DL4, TNFRSF11A, INSR, TIRAP, UST, CD55, HPSE, BMPER, TNFRSF1B, MANBA, FCRL4, C7, CA1, IGFBP6, PDIA5, FCGR3A, COMP, ULBP3, PPID, FRZB, CCL18, AGRP, PLAU, VEGFC, CLIC5, ST3GAL1, VWA2, ACTN1, KYNU, RNASE4, DPEP1, AOC1, FOLR3, SAA2, ARFIP1, CHRDL2, CD300E, SERPINE1, NAGK, FLRT3, FAM20A, CNTN5, EPHA5, ISG15, GAA, CD209, CCL3, F7, PDE5A, WARS1, CCL27, PLA2G12B, IL12B, TNFSF15, WFIKKN2, IL27RA, A2M, CST1, LRP12, APEX1, SULT2A1, NLGN1, MTRF1L, OSMR, ADH1A, RIDA, CLPS, PYGL, CDH11, TGFBI, GUSB, SPP1, LTA4H, MCL1, GPC5, LY75, VEGFA, SECTM1, FSTL4, IL2RB, PLXNC1, SERPINA1, C4BPA, GSTM1, FGFR3, IL7, C1R, SHH, NAGLU, MIA, TSG101, SPINK6, MANEA, S100A7, DPT, SCARF2, NTRK3, MMP19, COL11A2, THBS4, IGFALS, LGALS3BP, SIGLEC7, MANF, TGFB1, CSF1R, CASP3, PNLIPRP1, CDCP1, IGFLR1, IL17RB, DAPK2, NOTUM, MYORG, STC1, CTSH, FBLN1, KLK13, ASIP, COL9A1, BMP7, ART4, TXNDC12, ADA2, MFAP2, PPIF, MPO, LGR4, B3GAT3, PSAP, F10, CTSF, EPHB2, FGFBP3, SERPINA5, TIMP3, SIGLEC9, CST2, MFNG, CNTNAP2, APOE, DPP7, GREM1, IL6ST, BOC, IGFBP2, LCT, CHGB, BDNF, ITIH3, CAPZA1, MFGE8, CTSB, MBL2, POMGNT2, LILRB1, MGAT2, ACP6, GSTM4, C6, B3GALT6, OLFM2, PIP, TPT1, IL18R1, B3GLCT, ART3, NUDT12, ARHGAP1, TPP1, IGF2R, NELL1, ANGPTL1, IL7R, ZG16B, QDPR, CPM, CCN5, PDLIM4, SERPINA9, C3, PAM, ADAM23, POGLUT3, SPINT2, TCN2, C1orf56, DKKL1, GNLY, APOA4, PLAT, CCN2, SIGLEC14, FAM171B, FLRT2, ITIH1, SEMA4D, BTNL8, ADAMTS5, CNTN1, C9, PYY, LHB, CA13, SERPINA12, GLTPD2, IL17RD, B3GNT8, AGT, B4GALT6, OPRPN, SHANK3, ADH5, GSN, ANPEP, IGLL1, PF4V1, THBS3, RSPO4, TCN1, ENPP2, FAM3D, CTSV, SPATA20, MAPK13, CBLN4, FCN1, GLO1, LGALS2, GSK3A, OAS1, VWA1, OXT, NTF3, CHAD, IFNL3, CD200R1, C1RL, MATN4, IL10RB, FKBP7, IGFBP7, PREP, AHSG, IL9, LGALS4, TNFSF12, DDOST, LEAP2, ADIPOQ, IFI16, C1QC, S100A4, NRP1, LY9, FTCD, CFB, CD72, CP, XXYLT1, HS6ST1, PRSS22, PCBD1, CNDP1, CA3, CCL14, XCL2, HRG, LBP, C1QTNF3, KNG1, LOXL3, NMB, AFM, PNP, CCL8, CRHBP, CD59, GFRA2, CBLN1, IL1RN, RBP4, CA10, AZU1, APOF, CCL21, RTN4R, CHST1, KDR, CSK, HAPLN4, GC, THBS2, GSR, LCN1, NUCB1, SEMA7A, GLUL, CCL11, CRTAM, BTD, CREB3L4, ORM1, BOLA3, CST4, TNR, SCUBE1, FAM151A, CR2, PXDN, SEMA3G, SFTPB, NEK7, IL33R, LRRN1, SMPDL3A, S100A9, TMEM190
Column: 12967_2024_4994_MOESM2_ESM.xlsx-Table_S8-Unnamed_1

Paper: PMC10960998 (part 2 of 3)
